Paper: PMC4530955
Gene lists read by software from the paper's tables and supplementary files (Rummagene). Names were converted to human gene symbols, whatever the organism studied; row order is not kept.

Column: pone.0135163.s006.docx-0-S3_Table_Dataset_of_Differentially_Expressed_mRNAs_1
Caption: exclusive, subsets of genes responsive to dietary intervention, fat mass or weight gain only (**S3 Table**)  Dataset of Differentially Expressed mRNAs.(DOCX)  Click here for additional data file
Genes (427): ZNF511 MEF2A DYNC2LI1 SAAL1 USF1 SRSF6 CLEC11A ANKRD50 IKZF5 SELENBP1 BAP1 DUSP14 SLC37A4 ETV6 C8orf82 ZC3H13 ELOB SMIM14 C11orf68 ELK1 PPP6C SPRED1 NOS3 RANBP10 CGREF1 MDM2 GADD45A VMA21 GLMN C1orf122 MTERF3 CCNL1 SPINDOC POLR2L PPP1R8 IFNGR1 LUZP1 RARRES1 SOX12 TSPAN4 KCTD12 FRMD8 POLR2D GMPPA BMP4 ARFIP2 PPT1 ZNF318 SMUG1 PTEN CCNG2 TSN BOP1 AMZ2 FDFT1 ST3GAL4 GPANK1 CLNS1A ARMCX6 MPHOSPH10 MAPK11 GEMIN7 PHETA2 DENR F2R ULBP3 PLK2 TIFA ZNF787 RPS19BP1 CNST DERA MACF1 RAPGEF2 METTL16 BRIX1 DBN1 UCK1 SUGP2 CDC42EP5 NT5DC2 HNRNPA3 TGFBI PAGR1 AUTS2 ATP6AP2 ZNF444 CDC37 TYW3 SMARCE1 FAM20A RNF121 TDRD7 SLC35D2 MZT2B LRRC28 EXOSC4 EXOSC9 GPN3 RAB33B RAB34 BAK1 RGP1 SIRT6 B4GALT4 IFT52 BCL7C KYAT3 SPACA9 NARF SCNM1 METAP1D ATF7IP NTPCR TBKBP1 GOPC MBD3 C1QTNF5 CGGBP1 F2RL1 D2HGDH GINS4 ZNF593 CTNNBIP1 PHF11 GORASP1 GNL2 EFEMP1 CD14 FAM177A1 TTC31 LEMD2 ZBTB40 PAIP1 MAT2A DNTTIP2 TRNAU1AP ARMCX1 ADAMTS5 AKIP1 PAWR AUP1 APRT NUDT1 LIPA AFAP1L1 NEK9 IFIT5 PKDCC SRSF2 MCM7 LOXL2 SCOC ETV3 TANC1 ZNF562 ABI2 SWI5 ZNF608 MCUB NAE1 CMSS1 ZRANB1 PYCR1 PAPSS1 TEK STX5 TMEM60 PPIH SGSM3 IGFBP1 B4GALT2 ZBTB17 HOMER3 CERCAM MMADHC NPDC1 CDK2AP2 R3HCC1 TMEM222 THAP3 DNAJC2 TSEN54 MIER2 KYAT1 GTF2H4 TMEM176B ARFGAP1 AKTIP CADM4 THOC7 CYYR1 ZNG1B PELI1 YIPF2 HMG20B RAI14 SHC1 PAN2 CUTA COL8A1 THAP7 RAB5C MTX1 YBEY BCL2L12 RNASEH2A ITPR3 BMP1 NTN4 PRMT5 WASL RYBP NRIP2 BIN3 CARHSP1 UPF2 VCAN NAPA BICC1 PIN1 UXT MED13L YY1 MXRA7 MYG1 GPKOW RHOBTB1 HPF1 DHRS7 UBLCP1 SPESP1 DUSP11 CHMP4A MAP1LC3A METTL17 FHIP1B COL5A2 MXD4 PRPF18 ZNF561 HYAL1 SFRP4 NME3 COTL1 CGRRF1 C1orf198 ZSWIM6 MRRF IER5 SLC25A26 RAPGEF5 ZNF692 TRIM32 PCNT ETF1 TRAPPC3 KIAA0040 EGLN2 ARMC6 TMEM120B LATS2 IGFBP2 NPRL2 PIEZO2 SNX8 CCDC90B CDC42EP2 MBOAT1 DDX56 LYSMD1 DUSP7 SLC30A5 EBAG9 FANCC DKK3 F2RL2 GALNT10 DFFA PARP2 MTFMT CLDN5 U2AF2 RRP7A DEF8 SDHAF4 SDC2 BTBD9 ACTR10 RRP9 STX16 GALK1 CBX6 MYL6B WDR18 TACC1 SERPINB6 NFKBIA MCEE CDR2L SH3BP5L CRELD2 MRPS9 CIAO3 FEZ2 MFSD11 CHPT1 ARID5B DRG2 NUDT16L1 MRPL10 ATP6V1E1 FLAD1 NDRG3 RBM26 RCN3 BLVRB MAZ NDUFB10 BRD8 URI1 TPM4 GRAP USP25 BAMBI EIF2B3 AMPD2 PQBP1 EXOC3L1 PRKX JAK2 ZSWIM8 RAD17 WDR41 APBA3 NOD1 CD151 LACTB2 NTMT1 FOLR2 SLC25A29 ATG10 NTS TBCC TJAP1 SERPINH1 SDF2L1 PARL ITPKC SGPL1 NPM3 CSRNP2 RUSF1 UNC50 TXNL1 ALPK1 VAMP4 ADO COLEC11 NASP TMEM53 JDP2 SOS1 TEN1 COL12A1 CSNK1G2 DDX47 BCCIP NFU1 HABP4 OLFML2B CDC20 LRRC24 DYNC2I2 CCDC85B PHF20 PEX6 SLCO2B1 MICAL2 MEX3D NAAA WRAP53 ZSCAN29 PLEKHA1 PPP1R16A TMEM219 SVBP WRNIP1 TOP3B TMEM160 PIGP MCUR1 SERTAD1 ITM2C SLC39A13 ZEB2 GINM1 CDPF1 AKAP8L RAP1B NTRK2 BBS5 HDHD2 CCNDBP1 MPRIP PMEPA1 KIF7 ALKBH2 PSMD7 TOM1 TNFRSF12A TMCO6 GON4L KANK3 NOTCH2 SPPL2A LASP1 TDRD3 ADIRF SCARF1 CDKN2C MARCKS INAFM1 CLEC3B TMEM126A MRPL9 SRI
